Paper: PMC9618568 (part 6 of 47)
Source: Rummagene, which extracts columns of genes from supplementary tables. Genes are given as human symbols even where the study used another organism, and not in the table's order.

Column: 41467_2022_34255_MOESM13_ESM.xlsx-TAL-gene
Caption: Transcription factor activity was estimated using the integrated snATAC-seq dataset and chromVAR v1.**10**  Supplementary Data 10
Genes (228): HEY1, VENTX, POU1F1, GRHL1, GSX2, IRF5, HOXB13, E2F6, PAX7, TFAP2C, ALX3, GATA2, TEAD4, TEAD2, JUN, NRL, ZIC3, YY1, DLX6, PRRX1, HOXD11, HNF4A, ELF3, TCF7L2, PBX3, RFX2, EMX2, FOXO3, SHOX, TFCP2, VDR, ESRRA, RAX2, FOXL1, NR2F1, PAX4, ELF1, LHX2, RBPJ, RHOXF1, POU2F2, CDX2, POU4F1, HEY2, EN1, CEBPB, RFX4, TWIST1, FOXD1, NR4A2, GBX2, ZNF740, RXRG, ZBTB33, THAP1, E2F7, TFDP1, ELF4, SOX10, RXRB, E2F2, CENPB, HOXD13, ZSCAN4, BSX, TEAD1, FOXP3, FOXP1, LEF1, HES5, ISX, CEBPE, SNAI2, E2F1, GATA6, HSF1, RFX5, EHF, POU3F1, RORA, POU3F3, MAFG, RUNX3, RREB1, NR2F2, ELF5, VAX1, ZEB1, HOXB3, HNF1A, ISL2, NR3C1, AR, ATF4, FOXO6, PHOX2A, HIC2, FOXC2, GSX1, NR3C2, TP73, CREB1, SOX21, MAFF, TFAP2A, HOXA13, NKX6-1, TCF3, GATA5, USF2, CUX1, E2F8, NEUROD1, NOTO, NRF1, LBX1, CEBPG, DUX4, FOXD2, VSX1, OTX2, BARHL2, ESR1, NKX6-2, BACH2, MEF2A, CEBPD, RELB, NFYA, EGR2, TCF7L1, POU2F1, ESX1, FOXA1, FOXH1, UNCX, GATA3, FOXB1, FOXC1, POU5F1B, PAX5, EVX1, LMX1A, VAX2, LMX1B, ELK1, PROP1, TGIF2, YY2, NFKB1, ESRRB, HOXC10, FOXF2, MNT, HOXD12, NR1H4, NR2C2, GRHL2, VSX2, NFATC3, HOXC13, MEOX2, SMAD3, TEAD3, HSF4, FOXK1, PDX1, LBX2, HOXB2, REST, BARX1, RFX3, KLF16, TFAP4, TFAP2B, SRF, FOXI1, PKNOX1, EN2, HOXA10, RUNX2, MSX1, GBX1, NFATC2, POU3F4, HESX1, RAX, HOXC11, EVX2, HINFP, OLIG1, MAFK, MSX2, SCRT1, MEOX1, MZF1, CEBPA, SOX4, HOXA2, PAX9, HES7, MNX1, ZNF354C, ZNF410, FOXO4, SIX1, MIXL1, FOXP2, POU3F2, ZNF384, E2F4, HNF1B, POU4F2, HOXC12, LHX9, RARA, POU4F3, EMX1, HNF4G, FOXK2, LHX6, TP63, PAX3, POU6F2, CDX1, SIX2, FOXG1, POU5F1

Column: 41467_2022_34255_MOESM13_ESM.xlsx-DCT-gene
Caption: Transcription factor activity was estimated using the integrated snATAC-seq dataset and chromVAR v1.**10**  Supplementary Data 10
Genes (231): FOXC1, ESRRA, TEF, NR4A1, LEF1, HOXB3, MYC, HSF2, UNCX, CEBPB, HIC2, HEY2, CUX1, MYB, ZEB1, NFATC2, HSF1, KLF5, ESRRB, IRF5, ISL2, LMX1B, DLX6, VDR, SIX1, GSX2, GBX1, EN1, REL, RREB1, POU3F1, CDX1, FOXI1, NFKB1, PAX7, HNF1B, FOXO3, BARHL2, GRHL2, TEAD2, NKX6-2, PAX5, RFX2, NR2F1, FOXG1, EVX2, ALX3, MZF1, CDX2, SCRT2, RXRG, RXRB, ZNF740, FOXH1, ESR1, GATA6, BACH2, RFX5, MSX1, NR3C2, ESX1, DBP, VAX2, HES7, HOXD12, POU3F3, CLOCK, CTCF, MAFK, TFAP2A, HOXC13, RFX4, CTCFL, SNAI2, TFAP2B, RAX2, RARA, HOXC12, POU3F2, ISX, FOXF2, EMX1, GATA2, FOXD2, PAX4, PRRX1, TFCP2, MITF, PBX3, TEAD1, HOXB2, RUNX2, NFATC3, FOXK1, FOXP2, FOXP1, SHOX, FOXL1, HOXA10, POU6F2, HOXD13, ASCL1, MAFF, GBX2, DUXA, RUNX3, POU2F1, FOXD1, ZNF384, DUX4, POU5F1B, HOXC10, E2F7, IRF8, FOXO6, LBX2, NFIX, HNF1A, SREBF1, HOXC11, CEBPG, TEAD4, POU5F1, SCRT1, CEBPA, MSX2, VSX2, MYBL2, SOX4, MEOX1, IRF3, CEBPE, TCF7L1, HOXD11, KLF16, BARX1, MEF2B, EGR4, EGR2, PDX1, GRHL1, PROP1, PHOX2A, GSX1, MYCN, HOXA13, LHX2, LHX9, RORA, MAFG, HOXB13, FOXK2, FOXP3, E2F8, TEAD3, FOSL2, MNX1, AR, SP2, SIX2, RFX3, HOXA5, GATA3, NFYA, SOX21, TFDP1, PAX3, NRL, EGR1, CEBPD, GATA5, VSX1, E2F6, HNF4A, TFAP2C, EGR3, SP1, SRF, PAX9, MEF2A, NR4A2, MEOX2, HES5, LMX1A, LHX6, EMX2, MYF6, POU1F1, NRF1, VAX1, POU6F1, HLF, BSX, E2F2, LBX1, CREB1, NR3C1, MIXL1, NFYB, POU3F4, E2F4, ELF5, MEF2D, E2F1, EN2, FOXO4, NR2F2, HNF4G, PAX1, STAT1, PRDM1, MEF2C, HESX1, NR1H4, ZBTB33, NR2C2, RORB, HEY1, RAX, TCF3, FIGLA, VENTX, NOTO, POU2F2, HOXA2, ZNF410, EVX1, MSC, NKX6-1, RELB, SOX9

Column: 41467_2022_34255_MOESM13_ESM.xlsx-CNT_PC-gene
Caption: Transcription factor activity was estimated using the integrated snATAC-seq dataset and chromVAR v1.**10**  Supplementary Data 10
Genes (234): SOX10, DMRT3, THAP1, TCF7L2, BACH2, TFEC, RFX2, SRF, LBX2, STAT1, ESX1, MSX1, IRF1, DLX6, NFE2L2, HOXC13, AR, RXRB, ESR1, PKNOX1, SIX2, EHF, FOXI1, ETV6, NFATC2, ATF4, TFE3, ZBTB7A, HOXA10, FOXC1, IRF4, MAFG, HNF1A, TFEB, CUX1, E2F8, HOXC11, MEF2C, EN1, BHLHE40, RORA, GBX2, IRF7, UNCX, ISL2, FOXL1, KLF5, KLF4, HOXD13, TBXT, IRF9, GATA3, YY2, GATA2, MAFF, EGR2, RFX3, JUN, BARX1, EGR4, FEV, MGA, ETV2, EGR3, HLF, MEF2A, POU3F3, LHX9, ELK4, SPIC, SHOX, YY1, HOXC12, POU2F1, ZNF740, ISX, ELF3, IRF3, XBP1, ELF5, SPDEF, POU6F1, ETV4, GATA6, ID4, ELK3, FIGLA, BHLHE41, ZBED1, FOSL2, SNAI2, HOXD12, GBX1, PAX3, ETV3, MXI1, SP3, E2F1, IRF5, GATA5, GLIS3, JDP2, BATF3, TFCP2, TBX5, HNF4G, RFX5, GSX2, ALX3, POU3F4, TCF3, KLF14, E2F3, NRF1, RXRG, HNF4A, SP4, PBX3, TCF4, MEF2B, POU3F2, PLAG1, RAX2, RREB1, POU3F1, MYBL2, KLF13, TBX15, GSX1, PROP1, NR3C1, ERF, ELF1, ATF7, GABPA, SIX1, MEIS1, FLI1, SMAD3, CDX1, CTCFL, PAX9, SP8, NFIC, MAFK, TFAP2A, GMEB2, E2F4, BCL6B, GRHL1, POU2F2, ETV5, NFATC3, TP73, PKNOX2, IRF8, ERG, CREB3, TCF7L1, SREBF1, LEF1, PAX1, ELK1, SP1, MEF2D, TFAP2C, EGR1, MITF, LMX1A, RHOXF1, ZBTB7B, HOXC10, MSC, NFKB2, POU5F1B, TP63, MSX2, NFE2, RAX, ONECUT3, CTCF, POU6F2, RELA, GRHL2, SP2, ETV1, ZEB1, PHOX2A, NR3C2, ESRRA, ETS1, KLF9, SPI1, HOXD11, PRDM1, REST, PAX5, PBX1, E2F2, HOXA2, HOXB13, TFAP2B, SREBF2, RFX4, HIF1A, CDX2, KLF16, ELF4, POU1F1, USF2, NFKB1, CREB3L1, ZBTB7C, FOSL1, BSX, NR2C2, NR2F1, FOS, TP53, HOXA13, HNF1B, TFDP1, EN2, PRRX1, ZNF410, JUND, CREB1, MIXL1, REL, IRF2, JUNB, GLIS1, ESRRB, ZBTB33

Column: 41467_2022_34255_MOESM13_ESM.xlsx-IC-gene
Caption: Transcription factor activity was estimated using the integrated snATAC-seq dataset and chromVAR v1.**10**  Supplementary Data 10
Genes (204): GATA3, ZBED1, FOXO3, FLI1, RORA, JDP2, KLF16, HNF4A, EBF1, ESRRB, GMEB2, NFE2, ETV1, FOXL1, NR3C1, GSC, OLIG2, SP2, MEF2C, ONECUT3, ERG, PPARG, HMBOX1, VAX2, E2F4, HOXD11, BACH2, FOXC1, HIC2, YY1, FOXC2, FOXK2, SNAI2, HNF4G, JUND, TWIST1, FOXP2, ETV5, SPI1, IRF7, FOXP3, STAT1, HOXD13, EGR2, ETV2, NR2C2, MEIS3, NHLH1, JUNB, GATA2, HNF1A, POU2F1, ETV4, MNT, HES5, AR, RFX5, HOXB13, SOX4, FOXP1, FOXA1, RREB1, SP3, EGR4, FOXB1, NR3C2, FOXG1, MEF2B, MYBL2, NFATC2, RXRG, MAX, PAX5, MAFF, ELF4, TFDP1, SOX21, NFIX, RUNX3, ATF7, TFCP2, SIX2, HES7, HINFP, FOXF2, HOXC11, FOS, NR2F1, FEV, KLF5, NRL, ZEB1, ETV6, MAFG, FOSL1, TCF7L1, ZBTB7A, ETS1, GATA6, CTCF, POU3F2, KLF14, HOXC10, ALX3, BATF3, NFIA, TEAD4, RUNX1, IRF5, ELK1, HEY2, FOXO6, DMRT3, GRHL1, FOXD1, ELF3, SCRT1, IRF1, GLIS3, YY2, ZNF384, ESR1, IRF9, MAFK, HEY1, ELF5, VDR, RUNX2, SOX10, NEUROD1, ELK3, HOXA13, IRF8, OTX1, TEAD3, ELK4, MYCN, RARA, THAP1, SOX8, FOXI1, ZNF143, MEF2D, SIX1, ZBTB7C, CTCFL, EHF, HOXC12, TBX1, ZNF410, SOX15, IRF3, LEF1, FOXD2, HOXA10, TEAD2, GSC2, BHLHE41, REST, PITX3, NFIC, SP8, GRHL2, HOXD12, CDX1, CDX2, RBPJ, FOXH1, MEF2A, SRY, TFAP2A, TBX20, MYC, PROP1, IRF2, TCF3, HNF1B, TFAP2C, TEAD1, CREB1, NFATC3, GATA5, FOXO4, ESR2, E2F1, POU3F1, SPIC, ZBTB33, GABPA, TP53, RXRB, EGR3, POU6F1, BHLHE40, NRF1, SREBF1, ELF1, EGR1, POU3F3, SP4, FOXK1, FOSL2, IRF4, OTX2

Column: 41467_2022_34255_MOESM13_ESM.xlsx-ENDO-gene
Caption: Transcription factor activity was estimated using the integrated snATAC-seq dataset and chromVAR v1.**10**  Supplementary Data 10
Genes (346): VAX2, EVX1, POU5F1, HLF, FOXC1, PAX4, NR2F1, NRF1, MITF, EN2, SREBF2, FOXP1, ZSCAN4, POU1F1, TP73, SP2, ETV1, EBF1, SOX8, POU3F1, JUN, ZNF143, SREBF1, BHLHE40, LHX6, BACH2, NKX2-8, RUNX3, UNCX, FOXL1, RBPJ, LMX1B, DUX4, GLI2, ALX3, POU3F4, PBX2, KLF16, SOX10, RELA, MEF2C, ESRRB, MXI1, MEOX1, ERF, EGR2, PITX3, RUNX1, REST, OTX2, IRF9, RUNX2, SNAI2, USF1, SOX4, TBX19, NFE2, GCM2, HEY1, IRF7, PBX1, TFDP1, E2F6, GSX1, IRF5, ELK3, ZNF263, BHLHE23, RARA, ISL2, SIX1, FOSL1, POU3F3, GBX2, TBX15, NR3C1, HOXC12, EMX2, PAX3, ZEB1, IRF1, E2F8, IRF2, PAX7, HNF4G, KLF14, CDX2, MEIS2, SCRT2, SP3, MGA, ESR2, HSF1, SOX15, ONECUT2, TEAD4, HOXA13, MTF1, TEAD3, ESX1, GSC, ONECUT1, TP63, HOXA10, SMAD3, NKX3-2, ETV5, E2F3, RELB, HMBOX1, PPARG, NR4A1, TFAP2C, HOXA2, STAT1, TCF7L1, THAP1, GSC2, ELF1, SP8, MEF2A, HOXD13, BARX1, PKNOX2, TBX1, TCF4, TBX2, LBX1, MAX, MYCN, MNX1, NR2C2, ZIC3, POU5F1B, CEBPA, PKNOX1, NR1H4, SP1, SRY, MIXL1, GMEB2, HOXB2, OLIG1, MYC, RFX3, POU4F3, E2F1, E2F4, USF2, ZBTB7A, HNF1A, FOXH1, POU2F2, SCRT1, ID4, SHOX, BATF3, ELF5, TFCP2, JUNB, NEUROD2, PAX1, MYB, POU6F2, NRL, OTX1, RFX4, STAT3, POU3F2, FEV, TBXT, IRF8, SP4, PRRX1, SPIB, MEOX2, CEBPB, ISX, RFX5, SRF, NOTO, SPI1, NFIL3, PDX1, TCF3, LHX2, FOXA1, TFEB, FIGLA, HEY2, RAX2, FOS, POU4F2, LMX1A, ZIC4, GRHL2, ZNF282, RORA, NFIC, ELK4, RORB, HOXA5, TCF7L2, FLI1, SPDEF, ZBTB18, PAX9, TBX20, TBX21, MEIS1, RXRG, TGIF2, RXRB, RHOXF1, NEUROG2, HOXB3, ZNF384, RFX2, POU2F1, SOX13, CREB3L1, DLX6, MYBL1, EMX1, GSX2, NFATC3, ELF3, PHOX2A, TEAD2, VAX1, HES5, VENTX, VSX1, MLXIPL, ZIC1, BHLHE22, PRDM1, NFYB, TFAP2B, MNT, TP53, DBP, DMRT3, REL, HNF1B, EOMES, GLIS3, TFAP4, E2F7, ASCL1, GCM1, TBX5, IRF4, TBX4, GABPA, GLIS2, TBR1, POU6F1, EVX2, HOXC13, ETV4, NR4A2, EN1, MAFG, OLIG2, JDP2, POU4F1, HIC2, ERG, GRHL1, HOXB13, NHLH1, ELK1, RORC, INSM1, AR, ETV2, CREB3, OLIG3, PAX5, NFIX, GBX1, HIF1A, ESRRA, MLX, EGR3, ZNF24, YY2, FOSL2, ETS1, GATA2, CUX1, HNF4A, DUXA, PROP1, EGR1, ATF7, NKX2-3, NKX6-1, TFAP2A, SOX9, SPIC, TFE3, SIX2, MAFF, JUND, TEAD1, MEIS3, ETV3, HES7, NR2F2, ELF4, CLOCK, ESR1, MAFK, TWIST1, ETV6, MSC, EGR4, ZBTB33, MYF6, LBX2, PBX3, VSX2, LHX9, CREB1, CDX1, HESX1, CUX2, TFEC, BHLHE41, NEUROD1, EHF, NFIA, IRF3, NFE2L2, ZNF354C, LEF1, KLF5, FOXP2, TGIF1, NFYA, NFKB1, NKX6-2, VDR, RAX

Column: 41467_2022_34255_MOESM13_ESM.xlsx-FIB-gene
Caption: Transcription factor activity was estimated using the integrated snATAC-seq dataset and chromVAR v1.**10**  Supplementary Data 10
Genes (269): LMX1B, POU4F3, GBX2, HNF4A, E2F7, TBX2, FLI1, TCF4, CREB1, HNF1A, LEF1, RXRG, GRHL2, E2F1, HMBOX1, GSX1, IRF2, HOXA10, ELK3, POU4F2, CEBPA, TGIF2, CENPB, GCM1, RFX2, HOXD13, EVX1, POU4F1, MEF2C, NKX3-1, LHX2, CREB3, HOXA5, GABPA, HSF4, CUX1, SP3, NFKB2, HOXD11, MGA, CTCF, MEF2A, CEBPB, BATF3, RFX5, E2F3, ERG, JUN, MYBL1, GSX2, CUX2, TCF3, SPI1, MNX1, TWIST1, NR2F2, RBPJ, DBP, GATA2, OLIG1, VAX2, ESR2, EGR2, REL, GCM2, PAX9, NOTO, FOXI1, THAP1, EGR1, STAT3, TEAD4, IRF9, PLAG1, IRF7, KLF13, NFKB1, TP73, TBR1, TFDP1, INSM1, ETV6, CEBPG, FOXP2, REST, NRF1, HOXB13, LHX6, MYBL2, GATA3, BARHL2, MAX, BHLHE23, DUXA, NFATC3, ELK1, NFATC2, TBX21, ZBTB7C, FIGLA, ETS1, ZNF410, SP8, ATF7, IRF1, RXRB, HOXC10, IRF3, NR2C2, E2F8, TEAD1, RELA, NR4A2, NFIC, ESR1, USF2, NFE2, FOXH1, IRF5, HES7, KLF16, FOSL1, JUNB, JUND, SP4, NR2F1, VAX1, DUX4, HOXC11, ELF3, FOS, HSF1, HOXC12, EGR3, NR3C1, ERF, FEV, PKNOX2, HES5, ELF5, KLF14, NFIL3, TBX15, SNAI2, E2F6, ZNF740, HOXA13, KLF9, PAX1, ZBTB7A, LBX1, TBX5, POU6F1, EMX1, NKX6-1, PKNOX1, NFIX, RORA, HNF1B, GRHL1, UNCX, RUNX2, CEBPE, HOXB2, ETV2, EMX2, HOXA2, EGR4, OLIG2, SREBF1, HLF, ZNF263, IRF4, MEF2B, PRDM1, EVX2, NR4A1, NFYB, ZBTB7B, OLIG3, CDX1, EOMES, ESRRB, POU6F2, ETV4, TP53, TCF7L1, RAX, HOXB3, FOSL2, YY2, GBX1, SP2, CEBPD, LMX1A, HESX1, SRF, MEOX1, TBX20, ZNF282, GLIS2, XBP1, NEUROD2, HOXD12, GLIS1, ZNF384, ESRRA, ID4, FOXC1, GMEB2, PAX4, KLF5, HSF2, PDX1, BHLHE22, SCRT1, NR1H4, SPIC, HINFP, JDP2, ELK4, BACH2, BCL6B, PAX5, NKX6-2, RFX3, SPIB, MEF2D, TP63, E2F4, RFX4, ATF4, NFYA, HIC2, SP1, MZF1, STAT1, RELB, TEF, VDR, HNF4G, USF1, GLI2, ELF4, OTX2, ELF1, SCRT2, RREB1, RARA, VSX1, CTCFL, NR3C2, TGIF1, ETV5, SPDEF, ETV3, TEAD2, ZEB1, MEOX2, IRF8, EHF, VSX2, ETV1, TBX1, NRL, EBF1, TBX4, ZBTB33, FOXP1

Column: 41467_2022_34255_MOESM13_ESM.xlsx-LEUK-gene
Caption: Transcription factor activity was estimated using the integrated snATAC-seq dataset and chromVAR v1.**10**  Supplementary Data 10
Genes (227): GATA6, IRF1, FOXB1, NR4A1, RBPJ, KLF16, DBP, SP4, FOSL1, HOXA13, HOXD13, IRF3, STAT1, IRF8, LHX6, TWIST1, EOMES, TBX21, EVX1, TBX20, TBXT, ONECUT1, TBX15, FEV, GLIS3, PAX4, OTX2, NFIX, HNF4A, EMX1, NKX2-8, NR3C1, FOXC2, HOXC13, ELF1, YY1, ETS1, E2F4, TP63, VSX2, SIX1, TCF3, RAX, SOX4, ZBTB7C, PBX2, FOXL1, TFEC, ESRRA, HES7, SIX2, TBR1, ZBED1, ELF5, NRF1, CREB3, FOXK1, BHLHE22, NR3C2, KLF5, ELF3, VAX1, PAX3, SPIB, TFDP1, NOTO, PAX7, PAX1, HOXB2, ATF7, JUN, BCL6B, RXRG, MIXL1, HOXC12, HOXB3, ESR2, E2F2, CEBPB, HOXB13, HOXD12, IRF7, ESRRB, TP73, SPIC, TFAP4, NKX6-1, FLI1, PBX1, POU4F1, PPARG, NFIA, TGIF1, GABPA, VDR, REST, GATA3, NR4A2, ETV6, GSX2, LBX1, BATF3, SPDEF, PAX5, ZBTB18, ETV1, TBX1, ESR1, FOXI1, E2F1, TBX4, NRL, ETV5, NR2F2, E2F7, TEAD2, GCM1, ERG, CREB1, TFE3, MYF6, VSX1, SPI1, HNF1B, MSC, TCF4, SOX9, NKX2-3, XBP1, POU4F2, GMEB2, TEAD3, SOX13, ATF4, MEOX2, ONECUT3, NR2F1, ETV3, SCRT1, CEBPD, HLF, DUXA, FIGLA, NEUROD1, HOXA2, PAX9, CDX2, VAX2, THAP1, HNF1A, LMX1A, RXRB, ELF4, EBF1, ZSCAN4, ELK1, EHF, ZNF24, EVX2, ZNF143, NFATC2, NKX6-2, MAFG, NHLH1, FOXC1, NFIC, KLF14, LHX2, NFYA, SOX10, ERF, GATA2, HSF1, TFAP2C, EGR1, MYB, TFAP2B, ETV2, UNCX, NFYB, PKNOX1, ELK3, FOXA1, IRF4, NR1H4, TP53, SNAI2, MTF1, TBX5, HESX1, ETV4, YY2, ZBTB7A, TCF7L2, SMAD3, TEAD1, ID4, LMX1B, CEBPE, ONECUT2, POU6F1, ASCL1, PDX1, TGIF2, TEAD4, TEF, MGA, HNF4G, PBX3, PHOX2A, GBX2, POU6F2, EMX2, TBX2, ZEB1, MEOX1, HIC2, MAFK, AR, HINFP, NEUROD2, PKNOX2, MNX1, GATA5, ELK4, CEBPG, POU4F3
